Gene lists read by software from the paper's tables and supplementary files (Rummagene). Names were converted to human gene symbols, whatever the organism studied; row order is not kept.

Genes (9): ACVR2B, C8orf34, CHCHD7, EGFLAM, NOG, RP1, UBXN2B, YTHDF3, ZNF750
Column: genes-11-00316.nxml--Gene
Caption: regions were harbored by 4 (BFT), 115 (CWT), 7 (EMA), and 2 (MS) genes (**Table 2**)  Top 5 SNPs associated with carcass traits in HanwooNOGCHCHD7UBXN2BC8orf34RP1YTHDF3ACVR2BEGFLAMENSBTAG00000027015ZNF750Promoter

Paper: PMC7140899
